Paper: PMC5436099
Source: Rummagene, which extracts columns of genes from supplementary tables. Genes are given as human symbols even where the study used another organism, and not in the table's order.

Column: ac6b04935_si_003.xls-proteinGroups-Gene_names
Caption: ac6b04935_si_003.xls
Genes (1280): AAK1 AAMP AAR2 ABCE1 ABCF1 ABCF2 ABHD10 ABT1 ACTR10 ACTR1A ACTR1B ACTR2 ACTR3 ADAR ADD2 ADD3 AFDN AFG2A AFG2B AFTPH AGTRAP AHNAK AIMP1 AKAP11 AKAP8 AKAP8L AKAP9 ALYREF AMBRA1 AMPD3 ANAPC1 ANAPC2 ANAPC4 ANAPC5 ANAPC7 ANK1 ANKHD1-EIF4EBP3 ANKRD17 ANKRD28 ANKZF1 ANP32B AP1B1 AP1G1 AP1M1 AP1S1 AP2A1 AP2A2 AP2M1 AP2S1 AP3B1 AP3D1 AP5B1 AP5S1 APEX1 APOB APOE AQR ARHGAP1 ARHGEF2 ARHGEF6 ARID2 ARL14EP ARMC8 ARPC1B ARRB1 ARSD ASAH1 ASCC1 ASCC3 ASH2L ASNSD1 ATF7IP ATG13 ATL2 ATL3 ATXN10 ATXN2 ATXN2L AURKAIP1 BAG2 BAG5 BAP1 BCAS2 BCLAF1 BICD2 BIRC6 BLOC1S3 BMS1 BOD1L1 BOP1 BRAP BRCC3 BRIP1 BTF3 BTK BUB1 BUB3 BUD23 BYSL C10orf88 C17orf75 C1orf35 C8orf33 CACTIN CAD CALCOCO1 CAPRIN1 CAPZA1 CAPZA2 CAPZB CARS1 CASC3 CAVIN1 CBFA2T3 CBX3 CCAR1 CCAR2 CCDC12 CCDC59 CCDC6 CCNK CCNT1 CCNT2 CCT3 CCT4 CCT6A CCT7 CCT8 CD2BP2 CDC16 CDC20 CDC23 CDC26 CDC27 CDC37 CDC42BPB CDC42EP1 CDC5L CDC73 CDK12 CDK2AP1 CDK9 CDV3 CELF1 CELF2 CEP170 CEP250 CEP43 CEP85 CHCHD1 CHD4 CHERP CHLSN CHTOP CINP CKAP5 CLASP1 CLASRP CLINT1 CLNS1A CLTA CLTB CLTC CLTCL1 CLUH CNOT1 CNOT10 CNOT11 CNOT12 CNOT2 CNOT6 CNOT6L CNOT7 CNOT8 CNOT9 COG1 COG4 COG5 COPA COPB1 COPB2 COPE COPS2 COPS3 COPS4 COPS6 COPZ1 CORO1C CORO2A CPSF1 CPSF2 CPSF3 CPSF6 CPSF7 CRKL CSNK2A2 CSTF3 CTNNBL1 CTR9 CTTNBP2NL CUL1 CUL2 CUL3 CUL4A CUL4B CWF19L1 CXXC1 DAP3 DARS1 DARS2 DAXX DCAF1 DCAF7 DCD DCTN3 DCTN4 DCTN5 DCTN6 DDB1 DDHD2 DDX1 DDX10 DDX17 DDX18 DDX20 DDX21 DDX23 DDX24 DDX27 DDX31 DDX41 DDX46 DDX52 DDX55 DDX56 DDX6 DGCR8 DGKK DHX15 DHX29 DHX30 DHX36 DHX37 DHX57 DHX8 DHX9 DIAPH1 DIMT1 DIP2B DIS3L DKC1 DLAT DLD DLST DNAJA1 DNAJA2 DNAJB1 DNAJB11 DNAJB4 DNAJC2 DNAJC21 DNAJC7 DNM1L DNM2 DOCK11 DOCK2 DOCK6 DOCK7 DOCK8 DSN1 DUSP11 DUSP12 DYNC1H1 DYNC1I2 DYNLL2 DYNLRB1 DYNLT1 DYNLT3 EBNA1BP2 ECH1 EDC3 EDC4 EEA1 EEF1D EEF1G EEF2 EIF2A EIF2AK2 EIF2B1 EIF2B2 EIF2B3 EIF2B5 EIF2D EIF2S1 EIF2S2 EIF3D EIF3E EIF3F EIF3G EIF3I EIF3K EIF3L EIF3M EIF4A1 EIF4A2 EIF4B EIF4E EIF4G3 EIF5 EIF5B EIF6 EIPR1 ELAVL1 ELOB ELOC ELP3 EMG1 EML1 EML3 ENY2 EPB41 EPB41L5 EPN1 EPRS1 EPS15 EPS15L1 ERC1 ERCC2 ERCC3 ERH ESF1 EXOC1 EXOC2 EXOC4 EXOC5 EXOC8 EXOSC1 EXOSC10 EXOSC2 EXOSC3 EXOSC4 EXOSC5 EXOSC6 EXOSC7 EXOSC9 FAM120A FAM91A1 FANCI FARSB FASN FAU FBL FBXW11 FCHO2 FHOD1 FIG4 FIP1L1 FKBP15 FKBP3 FKBP5 FLII FLNA FLNC FOXK1 FOXK2 FRYL FSIP2 FTSJ3 FUS FYCO1 G3BP2 GADD45GIP1 GAK GAN GART GATAD2A GATAD2B GATD1 GCC2 GEMIN4 GEMIN5 GEMIN6 GEMIN7 GET3 GGH GID4 GID8 GIT2 GLUD1 GLUD2 GNL2 GNL3 GOLGA3 GOLGA4 GPATCH4 GPATCH8 GPKOW GPS1 GRIPAP1 GSE1 GSN GTF2H3 GTF2H4 GTF2H5 GTF3C2 GTF3C3 GTF3C4 GTF3C5 GTPBP1 GTPBP10 GTPBP4 H1-10 H1-2 H1-5 HADHA HADHB HAUS1 HAUS3 HAUS4 HAUS5 HAUS6 HAUS7 HAUS8 HBZ HCFC1 HDAC1 HDAC2 HDAC3 HDLBP HEATR1 HEATR5B HECTD3 HECTD4 HELZ HEMGN HERC1 HERC2 HEXIM1 HEXIM2 HMG20A HMG20B HMMR HNRNPA0 HNRNPAB HNRNPC HNRNPDL HNRNPH2 HNRNPL HOMER1 HOMER3 HOOK1 HP1BP3 HRNR HSBP1 HSP90AB1 HSPA14 HSPA4L HSPBP1 HSPD1 HSPH1 HTATSF1 HTRA2 HUWE1 IFRD1 IGF2BP1 IGF2BP2 IGF2BP3 IKBKB IKBKG ILF2 ILF3 IMP3 IMP4 IMPDH2 INTS13 INTS14 IPO8 IQSEC1 IRF2BP1 ISY1 KARS1 KCMF1 KCTD20 KDM1A KEAP1 KGD4 KHDRBS1 KHSRP KIF11 KIF14 KIF2C KLHL22 KLHL26 KMT2D KNL1 KNSTRN KPNA1 KPNA2 KPNA3 KPNA4 KPNB1 KRR1 KRT1 KRT10 KRT14 KRT16 KRT18 KRT19 KRT2 KRT5 KRT8 KRT9 KSR1 KTN1 LANCL2 LARP1 LARP1B LARP4 LARP4B LARP7 LARS1 LAS1L LDB1 LEO1 LIMS1 LIN28B LMNB1 LONP1 LPIN3 LRCH3 LRCH4 LRPPRC LRRC47 LRRFIP1 LSM1 LSM12 LSM2 LSM3 LSM4 LSM5 LSM6 LSM8 LTN1 LTV1 LUC7L LYAR LZTR1 MACF1 MAD1L1 MAD2L1 MAEA MAGEB2 MAGEC1 MAK16 MAP1A MAP1S MAP3K4 MAP4 MAP7 MAPK1 MAPKAP1 MBD3 MCM2 MCM3AP MCM4 MCM6 MCM7 MCRIP2 MDN1 MEPCE METAP2 MID1 MKLN1 MLF2 MLST8 MNDA MOV10 MPHOSPH10 MPHOSPH6 MRE11 MRGBP MRPL1 MRPL11 MRPL12 MRPL13 MRPL14 MRPL15 MRPL16 MRPL18 MRPL19 MRPL2 MRPL21 MRPL22 MRPL23 MRPL24 MRPL28 MRPL3 MRPL30 MRPL37 MRPL38 MRPL39 MRPL4 MRPL40 MRPL41 MRPL44 MRPL45 MRPL47 MRPL48 MRPL49 MRPL51 MRPL53 MRPL55 MRPL58 MRPS11 MRPS12 MRPS14 MRPS16 MRPS18B MRPS2 MRPS22 MRPS23 MRPS25 MRPS26 MRPS27 MRPS28 MRPS30 MRPS31 MRPS34 MRPS35 MRPS5 MRPS6 MRPS7 MRPS9 MRTFB MSH2 MSI2 MTA2 MTDH MTHFD1 MTHFD1L MTMR10 MTREX MTTP MVK MYBBP1A MYCBP MYH10 MYH9 MYL4 MYL6 MYL6B N4BP2 NAA10 NAA20 NAA25 NAF1 NAP1L1 NAP1L4 NAPA NARS1 NAT10 NBAS NCAPD2 NCAPD3 NCAPG NCAPG2 NCAPH NCAPH2 NCBP1 NCBP2 NCDN NCOR1 NCOR2 NECAP2 NEK9 NELFB NEMF NES NFAT5 NHP2 NIFK NIP7 NIPSNAP2 NIPSNAP3A NMD3 NMT1 NOA1 NOB1 NOC3L NOC4L NOL6 NOL7 NOLC1 NONO NOP10 NOP14 NOP16 NOP2 NOP56 NOP58 NPM1 NPM3 NRBP1 NSF NSUN2 NSUN5 NUCLEOLIN NUFIP1 NUMB NUP133 NUP153 NUP160 NUP188 NUP43 NUP88 NUP93 NUP98 NYNRIN OBSCN OGDH OGT OTUD6B PA2G4 PABPC4 PACSIN2 PAF1 PAFAH1B1 PAICS PAIP1 PAIP2 PARD3 PARP1 PATL1 PAXBP1 PCBP1 PCM1 PCNT PDAP1 PDCD10 PDCD4 PDHB PDHX PDRG1 PDS5A PDS5B PDZD11 PELP1 PES1 PEX6 PFDN2 PFDN6 PFKL PHAX PHF10 PHF5A PHF6 PIK3C3 PIK3R4 PIP PIP4K2C PITHD1 PKP3 PLEC PLEKHG4 PLIN3 PLK1 PLRG1 PMPCA PNN PNO1 PNPT1 POLD1 POLR1A POLR1B POLR1C POLR1D POLR1E POLR1G POLR2A POLR2B POLR2C POLR2E POLR2H POLR2I POLR2L POLR3A POLR3C POLR3D POLR3E POP1 POP7 PPFIA1 PPFIBP1 PPIE PPIH PPIL1 PPIL4 PPP1R10 PPP1R21 PPP1R35 PPP2R1A PPP2R1B PPP4C PPP4R2 PPP6C PPP6R1 PRAME PRDX1 PRKACG PRKAR1B PRKAR2A PRKAR2B PRKCI PRKDC PRKRA PRMT5 PRP4K PRPF19 PRPF3 PRPF31 PRPF4 PRPF40A PRPF6 PRPF8 PRPS1 PRPS2 PRPSAP1 PRPSAP2 PRRC1 PRRC2A PRRC2B PRRC2C PSAP PSMA2 PSMA3 PSMA4 PSMA5 PSMA6 PSMB1 PSMB2 PSMB3 PSMB4 PSMB5 PSMB6 PSMB7 PSMC1 PSMC2 PSMC3 PSMC4 PSMC5 PSMD1 PSMD11 PSMD12 PSMD13 PSMD14 PSMD3 PSMD4 PSMD5 PSMD6 PSMD7 PSME4 PSMF1 PTBP1 PTCD3 PTGES2 PUF60 PUM1 PUM3 PURA PWP1 PWP2 PYM1 QKI R3HDM4 RAB3GAP2 RAB7A RABL6 RACK1 RAD21 RAD50 RAE1 RALBP1 RALGAPB RALY RAN RANBP1 RANBP10 RANBP2 RANBP9 RANGAP1 RARS1 RAVER1 RB1CC1 RBBP4 RBBP5 RBBP7 RBM14 RBM15 RBM19 RBM25 RBM28 RBM34 RBM4 RBM42 RBM7 RBX1 RCC1 RCC2 RCN2 RCOR1 RCOR3 RDX RECQL REPS1 RETREG3 RFC2 RFC3 RFC4 RFC5 RICTOR RIOK1 RIOK2 RIOK3 RIOX2 RMND5A RMND5B RNF126 RNF213 RNF40 RO60 RPAP3 RPF2 RPL10 RPL10A RPL11 RPL12 RPL13 RPL14 RPL15 RPL18 RPL18A RPL19 RPL21 RPL22 RPL23 RPL23A RPL26L1 RPL27 RPL28 RPL29 RPL30 RPL31 RPL32 RPL34 RPL35 RPL35A RPL36 RPL36AL RPL37 RPL37A RPL38 RPL4 RPL5 RPL6 RPL7 RPL7L1 RPL8 RPL9 RPLP1 RPLP2 RPP25L RPP30 RPS11 RPS12 RPS13 RPS14 RPS15 RPS17 RPS18 RPS19 RPS20 RPS21 RPS23 RPS24 RPS25 RPS26 RPS27 RPS28 RPS29 RPS3 RPS3A RPS4X RPS5 RPS6 RPS7 RPS8 RPS9 RRP1 RRP12 RRP15 RRP1B RRP7A RRS1 RSL1D1 RSRC1 RTCA RTCB RTN4 RTRAF RUVBL1 RUVBL2 S100A7 S100A8 SACK1A SACK1D SACK1H SACS SAFB SAMHD1 SAP18 SART1 SART3 SBDS SBF1 SCAMP3 SCOC SDAD1 SDCBP SDCCAG8 SEC11A SEC13 SEC16A SEC23B SEC23IP SEC24C SEH1L SEPTIN9 SERBP1 SETD3 SETDB1 SF1 SF3A1 SF3A2 SF3A3 SF3B1 SF3B3 SF3B4 SF3B5 SF3B6 SFPQ SH3GLB1 SH3GLB2 SIN3A SKIC8 SKP1 SLBP SLC4A1AP SLX9 SMARCA4 SMARCB1 SMARCC1 SMARCC2 SMARCE1 SMC3 SMC4 SMG1 SMG5 SMG8 SMU1 SNAP29 SNAPIN SND1 SNRNP200 SNRPA SNRPA1 SNRPB2 SNRPC SNRPD1 SNRPD2 SNRPD3 SNRPE SNRPF SNU13 SNX9 SON SPAG5 SPART SPC24 SPG11 SPG21 SPOUT1 SPTA1 SPTB SPTBN1 SPTBN2 SRP14 SRPK1 SRPK2 SRRM1 SRRT SRSF1 SRSF7 SRSF9 SSB SSBP1 STAU1 STON2 STRAP STRN STRN3 STUB1 SUMO1 SUPT16H SUPT5H SURF6 SYF2 SYNCRIP SYNGR2 TACC3 TAOK3 TAP2 TARS1 TARS3 TBL1XR1 TBL3 TCAF1 TCERG1 TCF12 TCF25 TCOF1 TCP1 TELO2 TFIP11 THAP11 THAP12 THBS1 THOC2 THRAP3 TJP2 TLK1 TLK2 TMA16 TNPO1 TNPO3 TOE1 TOP2A TOP3B TP53BP1 TPD52L2 TPP1 TPP2 TPR TRAF6 TRAPPC11 TRAPPC4 TRIM11 TRIM24 TRIM25 TRIM28 TRIM33 TRIM56 TRIM58 TRMT1L TRMT2A TRRAP TSC2 TSC22D4 TSLIG3A TSLIG3B TSR1 TSSC4 TTI2 TUBB4A TUBB6 TUBGCP2 TUBGCP3 TUBGCP4 TUBGCP6 TUT4 TUT7 TXLNA TXLNG TXN U2AF1 U2AF2 U2SURP UBA5 UBA52 UBE2H UBE2I UBL4A UBQLN1 UBQLN4 UBR4 UBR5 UCHL5 UPF1 UPF2 UPF3B USP10 USP14 USP16 USP22 USP28 USP39 USP7 USP9X UTP14A UTP3 UTRN UXT VAC14 VAPA VARS1 VASP VAT1 VPS13C VPS13D VPS18 VPS33A VPS51 VPS52 VPS53 WASF2 WASHC4 WBP11 WDCP WDHD1 WDR12 WDR18 WDR26 WDR3 WDR37 WDR48 WDR5 WDR62 WDR77 WNK1 WNK2 WNK4 WWP2 XPO1 XPO5 XRCC5 XRCC6 XRN1 XRN2 YARS1 YBX1 YBX3 YPEL5 YTHDC1 YTHDC2 YTHDF2 YWHAG YWHAH YWHAQ YWHAZ ZC3H15 ZC3H18 ZC3H4 ZC3H7B ZC3HAV1 ZCCHC3 ZCCHC8 ZFC3H1 ZFR ZMYND19 ZNF326 ZNF546 ZNF593 ZNF622 ZNF830 ZNHIT2 ZNHIT3 ZNRD2 ZRANB2 ZW10 ZWINT ZZEF1
